Paper: PMC9997805
Source: Rummagene, which extracts columns of genes from supplementary tables. Genes are given as human symbols even where the study used another organism, and not in the table's order.

Column: medi-102-e33229.nxml--Regulating_mode
Caption: Among the compound-target network (Fig. **4**)  Molecular docking of cavidine and gondoic with hub genes related to circadianMAPK14GSK3BIGF1RBCL2L1CCL5
Genes (23): VDR, MAPK14, PDE3B, PADI4, PPARD, GSK3B, PDPK1, BCL2L1, ITK, TAP1, DCK, KAT2B, HSPA8, FECH, RAB5A, STAT1, PITPNA, THRA, DAPK1, RXRB, AK1, NQO2, LCK

Column: medi-102-e33229.nxml--Target
Caption: Among the compound-target network (Fig. **4**)  Molecular docking of cavidine and gondoic with hub genes related to circadianMAPK14GSK3BIGF1RBCL2L1CCL5
Genes (5): IGF1R, MAPK14, BCL2L1, CCL5, GSK3B
